Paper: PMC8533185
Gene lists read by software from the paper's tables and supplementary files (Rummagene). Names were converted to human gene symbols, whatever the organism studied; row order is not kept.

Column: antioxidants-10-01599.nxml--Concentration
Genes (6): HHEX A4GALT FUT1 CAT G6PD SOD1
